Paper: PMC6627996
Gene lists read by software from the paper's tables and supplementary files (Rummagene). Names were converted to human gene symbols, whatever the organism studied; row order is not kept.

Column: cells-08-00576.nxml--TLR_Usage
Caption: demonstrated that each TLR subgroup recognizes distinct PAMPs and initiates a particular immune response (**Table 1**)  TLR Recognition of Microbial Components [36,39,40]TLR1TLR2TLR3TLR4TLR5TLR6TLR7TLR8TLR9TLR10TLR11TLR12TLR13
Genes (10): TLR1, TLR10, TLR2, TLR3, TLR4, TLR5, TLR6, TLR7, TLR8, TLR9
